Paper: PMC6399385
Source: Rummagene, which extracts columns of genes from supplementary tables. Genes are given as human symbols even where the study used another organism, and not in the table's order.

Column: Table_2.xlsx-All_datapoints_Figure_5-Gene_names; Table_3.xlsx-all_datapoints_Figure_6C-Gene_names
Caption: proteins along the diagonal when plotting the enriched proteins against each other (Figure 5C, **Supplementary Table 2**)  Click here for additional data file
Genes (1532): AAK1, AAMP, AAR2, AARS1, AARS2, AASDHPPT, ABCE1, ABCF1, ABHD14B, ABI1, ABLIM1, ABRAXAS2, ACACA, ACADVL, ACAP1, ACAT1, ACLY, ACSL4, ACTB, ACTG1, ACTL6A, ACTN1, ACTN4, ACTR10, ACTR1A, ACTR1B, ACTR2, ACTR3, ADA, ADAM10, ADD1, ADD3, ADRM1, ADSL, ADSS2, AFDN, AFG2A, AFG2B, AGFG1, AGL, AGO2, AGPS, AHCY, AHSA1, AIFM1, AIMP1, AIMP2, AIP, AKAP8L, AKNA, ALDH16A1, ALDH9A1, ALDOA, ALKBH5, ALYREF, AMBRA1, AMPD2, ANAPC1, ANAPC4, ANKFY1, ANKHD1, ANKRD17, ANKRD28, ANKRD40, ANKZF1, ANLN, ANP32A, ANP32B, ANP32E, ANXA5, ANXA6, AP1M1, AP2A1, AP2B1, AP2M1, AP3B1, AP3D1, AP3M1, AP3M2, AP3S1, APBB1IP, APEX1, APMAP, APPL1, APRT, ARAP1, ARCN1, ARFGAP1, ARFGAP2, ARFGAP3, ARFGEF1, ARFGEF2, ARHGAP15, ARHGAP30, ARHGAP45, ARHGAP9, ARHGDIB, ARHGEF1, ARHGEF12, ARHGEF18, ARHGEF2, ARHGEF6, ARHGEF7, ARID1A, ARID2, ARL6IP4, ARL6IP5, ARMC8, ASCC2, ASCC3, ATAT1, ATG13, ATIC, ATL3, ATP1B3, ATP2B4, ATP5F1A, ATP5F1B, ATP5PO, ATP6V1A, ATP6V1B2, ATXN10, ATXN2, ATXN2L, AUNIP, AURKA, B2M, BABAM2, BAG2, BAG3, BANF1, BCAP31, BCL11B, BCL9, BCR, BID, BIRC6, BOLA2, BOP1, BORCS6, BRAT1, BRI3BP, BUB1B, BUB3, BUD23, BYSL, BZW2, C1QBP, C1orf198, C8orf33, C9orf40, C9orf78, CACYBP, CAD, CALCOCO2, CALR, CALU, CAMSAP1, CAMSAP3, CAND1, CAP1, CAPG, CAPRIN1, CAPZA1, CAPZB, CARM1, CARMIL2, CASKIN2, CASP7, CAT, CBFB, CBL, CCAR2, CCDC12, CCDC124, CCDC22, CCDC6, CCDC97, CCNB1, CCP110, CCT2, CCT3, CCT4, CCT5, CCT6A, CCT7, CCT8, CD2, CD247, CD2AP, CD38, CD3D, CD3E, CD3G, CD47, CDAN1, CDC20, CDC23, CDC27, CDC37, CDC42, CDC73, CDK2, CDK5, CDK6, CDKN2AIP, CDV3, CEP170, CEP41, CEP43, CEP44, CEP85, CEP97, CFAP410, CFL1, CGN, CHAF1B, CHD4, CHMP2A, CHORDC1, CHTF8, CHUK, CIAO1, CIAPIN1, CIP2A, CIRBP, CISD3, CKAP5, CLASP1, CLASP2, CLINT1, CLIP1, CLNS1A, CLPB, CLTA, CLTC, CLUH, CMAS, CMSS1, CNBP, CNN2, CNOT1, CNOT12, CNOT2, CNOT4, CNP, COG1, COG3, COG5, COG7, COG8, COPA, COPB1, COPB2, COPE, COPG1, COPG2, COPS2, COPS3, COPS4, COPS8, COPZ1, CORO1A, CORO1B, CORO1C, COTL1, CPNE1, CPSF1, CRACD, CRBN, CRIP1, CRIPT, CRTC2, CRTC3, CS, CSDE1, CSE1L, CSNK1A1, CSNK1D, CSNK2A2, CSPP1, CSRP1, CTNNBL1, CTPS1, CTTNBP2NL, CTU1, CUL3, CUL4A, CUL5, CUL7, CWF19L1, CXCR4, CYFIP1, CYFIP2, DARS1, DAXX, DAZAP1, DBN1, DBNL, DCAF1, DCAF10, DCAF11, DCAF7, DCAF8, DCD, DCP1A, DCP1B, DCTN2, DCTN3, DCTN4, DDB1, DDX1, DDX17, DDX20, DDX3X, DDX46, DDX5, DDX6, DECR1, DECR2, DGKA, DHX15, DHX29, DHX30, DHX57, DHX9, DIAPH1, DICER1, DIS3, DKC1, DLGAP5, DNAAF10, DNAAF5, DNAJA1, DNAJA2, DNAJA3, DNAJB1, DNAJB11, DNAJB2, DNAJB6, DNAJC10, DNAJC13, DNAJC2, DNAJC3, DNAJC7, DNAJC8, DNAJC9, DNM1L, DNM2, DNMBP, DNMT1, DOCK2, DOCK7, DPF2, DPP3, DPYSL2, DRG1, DSG1, DTL, DTWD2, DTX2, DUT, DVL2, DYNC1H1, DYNC1I2, DYNC1LI1, DYNC1LI2, DYNC2H1, DYNLL1, DYNLRB1, DYRK1A, ECH1, ECI2, EDC3, EDC4, EDF1, EEF1B2, EEF1D, EEF1G, EEF2, EFHD1, EFHD2, EFTUD2, EIF2A, EIF2AK2, EIF2B3, EIF2B4, EIF2B5, EIF2S1, EIF2S2, EIF3A, EIF3B, EIF3D, EIF3E, EIF3F, EIF3G, EIF3H, EIF3I, EIF3J, EIF3K, EIF3L, EIF3M, EIF4A1, EIF4A3, EIF4B, EIF4E2, EIF4ENIF1, EIF4G1, EIF4G2, EIF4G3, EIF4H, EIF5, EIF5B, EIF6, ELAVL1, ELMO1, ELOB, ELP1, ELP3, ELP4, EML4, ENDOD1, ENO1, EPB41, EPB41L2, EPRS1, EPS15, EPS15L1, ERBIN, ERC1, ERP29, ESPL1, ESS2, ESYT1, ESYT2, ETF1, EVL, EWSR1, EXOC1, EXOC2, EXOC3, EXOC4, EXOC5, EXOC7, EXOC8, EZR, FAM114A2, FAM120A, FAM168A, FAM241B, FANCD2, FANCI, FARSA, FARSB, FASN, FAU, FBRS, FBRSL1, FDFT1, FECH, FEN1, FERMT3, FH, FHIP2A, FHL1, FHL2, FHL3, FIGNL1, FKBP15, FKBP3, FKBP4, FKBP5, FLII, FLNA, FLNB, FLYWCH2, FMNL1, FRG1, FRMD4A, FUS, FYB1, G3BP1, G3BP2, G6PD, GAK, GANAB, GAPDH, GAPVD1, GART, GAS2L1, GATAD2A, GATAD2B, GBF1, GCN1, GDAP2, GDE1, GDI2, GEMIN5, GEMIN8, GET3, GFPT1, GIGYF1, GIGYF2, GIMAP4, GIT1, GIT2, GMPPA, GMPS, GNAI2, GNAQ, GNAS, GNB1, GNB2, GNL1, GOLGA3, GPHN, GPI, GPN1, GPS1, GPS2, GRAP2, GRIPAP1, GRK2, GRPEL1, GRSF1, GSE1, GSK3B, GSTP1, GTF2B, GTF2F1, GTF2F2, GTF2I, GTPBP4, GTSE1, GTSF1, GYG1, GYS1, H1-2, H1-5, H4C1, HADHA, HADHB, HAT1, HAUS5, HAUS6, HAUS8, HAX1, HBS1L, HCFC1, HCLS1, HDAC1, HDAC2, HDAC3, HDGFL2, HDLBP, HECTD1, HECTD3, HERC1, HGH1, HGS, HIF1AN, HJURP, HK1, HK2, HLA-A, HLTF, HMGA1, HMGB2, HMGB3, HMGN1, HMGN2, HNRNPA1, HNRNPA2B1, HNRNPA3, HNRNPAB, HNRNPC, HNRNPD, HNRNPF, HNRNPH1, HNRNPH3, HNRNPK, HNRNPM, HNRNPU, HNRNPUL1, HOOK3, HSD17B4, HSP90AA1, HSP90AB1, HSP90B1, HSPA14, HSPA4, HSPA4L, HSPA5, HSPA8, HSPA9, HSPD1, HSPE1, HSPH1, HTATSF1, HUWE1, HYOU1, IARS1, IARS2, IDH2, IDH3A, IDH3B, IFI16, IGBP1, IGF2BP1, IGF2BP3, IGF2R, IGSF8, IKBKG, ILF2, ILF3, ILK, IMPDH1, IMPDH2, INF2, INPP5K, INTS12, IPO4, IPO5, IPO8, IQGAP1, IRF2BP1, IRF2BP2, ITGA4, ITGB1, JAKMIP1, JMJD6, JUP, KARS1, KATNA1, KATNB1, KCMF1, KCTD5, KDM1A, KDM3A, KDM3B, KHDRBS1, KHSRP, KIF11, KIF15, KIF2A, KIF2C, KIF3A, KIF4A, KIF5B, KIFC1, KLC2, KLC4, KNTC1, KPLCE, KPNA2, KPNA3, KPNB1, KPRP, KRAS, KRT1, KRT2, LANCL1, LARP1, LARP4, LARP4B, LARS1, LASP1, LATS1, LCK, LCP1, LCP2, LDHA, LDHB, LEF1, LGALS3BP, LIG1, LIG3, LIMD1, LIMD2, LIME1, LIMS1, LMO7, LONP2, LPP, LPXN, LRBA, LRCH3, LRRC47, LRRC59, LRRFIP1, LRRFIP2, LSM12, LSM14A, LSM14B, LSM4, LTA4H, LTV1, LUC7L, LUC7L2, LUZP1, LZTS1, MAD1L1, MAGED1, MAGED2, MAGED4, MAP1A, MAP1S, MAP2K7, MAP3K20, MAP4, MAP4K4, MAP7D1, MAPK1, MAPK3, MAPRE1, MAPRE2, MARCKSL1, MASTL, MAT2A, MATR3, MAZ, MBD3, MBNL1, MCM2, MCM3, MCM4, MCM5, MCM6, MCM7, MDH2, MEPCE, METAP2, MIA3, MIF, MIOS, MITD1, MKLN1, MKRN2, MLLT11, MMS19, MOB1A, MORF4L1, MORF4L2, MOV10, MPLKIP, MPRIP, MRE11, MRM2, MRNIP, MRTFB, MSI2, MSN, MTA1, MTA2, MTDH, MTFR1L, MTHFD1, MTHFD1L, MTHFD2, MTMR14, MTMR3, MTOR, MTREX, MYH10, MYH14, MYH9, MYL6, MYL6B, MYO18A, MYO1B, MYO1G, MYO5A, MYO7B, NAA15, NAP1L1, NAP1L4, NARS1, NASP, NBR1, NCAPD2, NCAPD3, NCAPG, NCAPH, NCOA3, NCOR1, NDE1, NDUFA5, NDUFA8, NDUFAF2, NDUFAF3, NDUFS2, NDUFS3, NEDD1, NEK9, NELFA, NELFE, NFATC2, NFKB1, NFKB2, NFS1, NFYA, NHLRC2, NIPSNAP1, NMT1, NOB1, NOLC1, NONO, NPM1, NSUN2, NT5C2, NUCKS1, NUCLEOLIN, NUDC, NUFIP2, NUP133, NUP153, NUP188, NUP214, NUP35, NUP50, NUP62, NUP93, NUP98, OBI1, OGFR, OLA1, OPA1, OTUD4, P4HA1, P4HB, PA2G4, PAAF1, PABPC1, PABPC4, PACS1, PAFAH1B1, PAICS, PAK1, PAK2, PALM2AKAP2, PAPSS1, PARD3, PARD6B, PARK7, PARP1, PARVG, PATL1, PCBP1, PCBP2, PCLAF, PCMT1, PCNA, PCNP, PCYT1A, PDAP1, PDCD2, PDCD6IP, PDE12, PDHB, PDIA3, PDIA4, PDIA6, PDLIM1, PDLIM2, PDLIM5, PDRG1, PDS5A, PDXDC1, PEX6, PFAS, PFDN2, PFKL, PFKP, PFN1, PGD, PGK1, PGLS, PHAX, PHF5A, PHF6, PHGDH, PI4K2A, PIH1D1, PIK3C3, PIK3R4, PIKFYVE, PIP4K2A, PJA1, PJA2, PKM, PKN1, PLCG1, PLEC, PLEKHA7, PLEKHF1, PLK1, PLS1, PML, PNMA2, PNO1, PNP, POLD1, POLD2, POLD3, POLDIP3, POLG, POLR1C, POLR2A, POLR2B, POLR2C, POLR3A, POLR3D, POMP, POP1, PPFIA1, PPFIBP1, PPIA, PPIL1, PPM1G, PPP1CA, PPP1CB, PPP1R12A, PPP1R13L, PPP1R18, PPP2R1A, PPP2R1B, PPP2R5C, PPP2R5E, PPP4R2, PPP6C, PPP6R1, PPP6R2, PPP6R3, PRDX1, PRDX2, PRDX4, PRDX6, PRIM2, PRKAA1, PRKAR1A, PRKAR2A, PRKCA, PRKCB, PRKCI, PRKCQ, PRKD2, PRKDC, PRMT2IP, PRMT5, PRPF19, PRPF3, PRPF8, PRPS2, PRPSAP1, PRPSAP2, PRR12, PRR36, PRRC2A, PRRC2B, PRRC2C, PSAT1, PSIP1, PSMA1, PSMA2, PSMA3, PSMA4, PSMA5, PSMA6, PSMA7, PSMB1, PSMB2, PSMB3, PSMB4, PSMB6, PSMB7, PSMC1, PSMC2, PSMC3, PSMC4, PSMC5, PSMC6, PSMD1, PSMD10, PSMD11, PSMD12, PSMD13, PSMD14, PSMD2, PSMD3, PSMD4, PSMD5, PSMD6, PSMD7, PSMD8, PSME1, PSME3, PSME3IP1, PSME4, PSMG1, PSMG2, PTBP1, PTGES3, PTMA, PTOV1, PTPN11, PTPN2, PTPN23, PTPN6, PTPRC, PTPRCAP, PUM1, PUM2, PURB, PXDN, PXN, PYCR2, PYGO2, PYM1, QKI, RAB10, RAB21, RAB3GAP2, RAB5C, RAB7A, RAB8B, RABEP1, RABGAP1, RABL6, RAC1, RAC2, RACGAP1, RACK1, RAD50, RALGAPA1, RALGAPB, RAN, RANBP1, RANBP10, RANBP2, RANBP9, RANGAP1, RAP1B, RARS1, RASAL3, RAVER1, RB1, RBBP4, RBBP7, RBM14, RBM22, RBM3, RBM39, RBM8A, RBMX, RCC2, RCHY1, RCN1, RCN2, RCOR1, RDH13, REPIN1, REPS1, RETREG3, RFC4, RFC5, RFLNA, RFTN1, RHOA, RHOG, RIOK1, RIOK3, RIPOR2, RMND5A, RNASEH1, RNASEH2A, RNASEH2B, RNF10, RNF113A, RNF114, RNF126, RNF138, RNF213, RNF214, RNF220, RNF40, RNGTT, ROCK1, ROCK2, RPA1, RPA3, RPAP1, RPAP2, RPAP3, RPIA, RPL10, RPL10A, RPL11, RPL12, RPL13, RPL14, RPL15, RPL18, RPL18A, RPL19, RPL21, RPL22, RPL23, RPL23A, RPL24, RPL26, RPL26L1, RPL27, RPL27A, RPL28, RPL29, RPL3, RPL30, RPL31, RPL32, RPL34, RPL35, RPL35A, RPL36, RPL37, RPL38, RPL4, RPL5, RPL6, RPL7, RPL7A, RPL8, RPL9, RPLP1, RPLP2, RPP25L, RPP30, RPP38, RPRD2, RPS11, RPS12, RPS13, RPS14, RPS15, RPS15A, RPS16, RPS17, RPS18, RPS19, RPS2, RPS20, RPS21, RPS23, RPS24, RPS25, RPS27, RPS27L, RPS28, RPS29, RPS3, RPS3A, RPS4X, RPS5, RPS6, RPS7, RPS8, RPS9, RPSA, RPTOR, RRM2, RRP12, RSAD1, RSF1, RTCB, RTN3, RTN4, RUNX1, RUVBL1, RUVBL2, RXRB, SACK1G, SACS, SAMD1, SAR1A, SART3, SAV1, SBF1, SCAMP3, SCRIB, SCYL1, SDF2, SDF2L1, SDF4, SDHA, SEC23A, SEC23B, SEC23IP, SEC24B, SEC24C, SEC31A, SEPTIN1, SEPTIN11, SEPTIN6, SEPTIN7, SEPTIN8, SEPTIN9, SERBP1, SET, SF1, SF3A1, SF3A2, SF3A3, SF3B1, SF3B2, SF3B3, SF3B5, SF3B6, SFPQ, SH3KBP1, SHB, SHKBP1, SHMT2, SHTN1, SIPA1, SIRT1, SIT1, SIVA1, SKA3, SKP1, SLAIN1, SLAIN2, SLBP, SLC16A1, SLC3A2, SLC4A1AP, SMAP2, SMARCA4, SMARCB1, SMARCC1, SMARCC2, SMARCD1, SMARCE1, SMC2, SMC3, SMC4, SMG6, SMG7, SMTN, SMYD3, SNAP23, SNAP29, SND1, SNRNP200, SNRPA1, SNRPB2, SNRPD1, SNRPD2, SNRPD3, SNRPE, SNW1, SNX2, SNX5, SOD1, SP1, SPAG9, SPECC1L, SPN, SPTAN1, SPTBN1, SPTBN4, SQSTM1, SRP14, SRP19, SRP54, SRP68, SRP72, SRP9, SRPK1, SRPK2, SRRM2, SRRT, SRSF2, SRSF3, SRSF7, SSB, SSBP1, SSRP1, STAU1, STIL, STIP1, STK26, STK3, STK38, STK4, STMN1, STRAP, STRN3, STRN4, STUB1, STXBP2, SUB1, SUGT1, SUMO1, SUPT16H, SYMPK, SYNCRIP, SYNRG, TACC3, TAF15, TAGLN2, TAL1, TALDO1, TANC2, TARDBP, TARS1, TBC1D15, TBC1D4, TBC1D5, TBK1, TBL1XR1, TCEA1, TCERG1, TCF12, TCF25, TCF3, TCF7, TCOF1, TCP1, TELO2, TENT4A, TFAM, TFG, TFRC, TGS1, THAP12, THEMIS, THYN1, TIAL1, TIPRL, TK1, TKT, TLE3, TLK2, TLN1, TMEM106B, TMEM109, TMF1, TMOD3, TMPO, TMSB4X, TNFAIP3, TNPO1, TNPO3, TNRC6B, TNRC6C, TPD52, TPI1, TPM1, TPM4, TPP1, TPP2, TPR, TPRG1L, TPT1, TPX2, TRAFD1, TRAP1, TRAPPC12, TRAPPC9, TRIM25, TRIM26, TRIM28, TRIM32, TRIM33, TRIM36, TRIP12, TRIR, TRMT1, TRMT112, TRMT2A, TSC1, TSC2, TSC22D4, TSLIG3B, TSPYL5, TSR1, TTC1, TTC4, TTF2, TTI2, TTK, TTLL12, TUBA1B, TUBA1C, TUBB, TUBB4B, TUBB8, TUBGCP2, TUBGCP3, TUBGCP6, TUFM, TXLNA, TXLNG, TXNDC5, TXNL1, TYMS, TYSND1, U2SURP, UBA1, UBA52, UBAP2, UBAP2L, UBE2D3, UBE2I, UBE2O, UBE2S, UBE3A, UBL4A, UBQLN1, UBQLN2, UBR1, UBR2, UBR3, UBR4, UBR5, UCHL5, UCK2, UFC1, UFD1, UGGT1, UHRF1, ULK1, UNC45A, UPF1, UPF2, UPF3B, URI1, USP10, USP11, USP14, USP15, USP39, USP5, USP7, USP8, USP9X, VAC14, VARS1, VASP, VAT1, VAV1, VBP1, VCP, VCPIP1, VIM, VIPAS39, VPS11, VPS13C, VPS18, VPS35, VPS39, VPS4B, VRK1, VWA8, WAC, WASHC2C, WASHC4, WBP11, WDCP, WDHD1, WDR1, WDR20, WDR47, WDR48, WDR5, WDR6, WDR62, WDR70, WDR77, WDR81, WDR91, XAF1, XPNPEP3, XPO1, XPO5, XRCC1, XRCC5, XRCC6, XRN1, XRN2, YARS1, YBX1, YBX3, YEATS4, YTHDF1, YTHDF2, YTHDF3, YWHAB, YWHAE, YWHAG, YWHAH, YWHAQ, YWHAZ, ZAP70, ZC3H15, ZC3H18, ZC3H4, ZC3HAV1, ZC3HAV1L, ZC4H2, ZFAND5, ZFP36L2, ZFYVE19, ZFYVE21, ZGPAT, ZMYM3, ZNF207, ZNF217, ZNF414, ZNF428, ZNF598, ZNF609, ZNF622, ZNF706, ZNF787, ZNF830, ZNHIT2, ZNRD2, ZNRF1, ZW10, ZWILCH, ZYX, ZZEF1

Column: Table_2.xlsx-Red_Black_dots_in_Figure_5-Gene_names
Caption: proteins along the diagonal when plotting the enriched proteins against each other (Figure 5C, **Supplementary Table 2**)  Click here for additional data file
Genes (78): ABLIM1, ACADVL, ACAT1, AFDN, AFG2A, AIFM1, ATP5F1A, ATP5F1B, C1QBP, CAD, CALCOCO2, CCDC124, CD2, CD247, CD38, CD3D, CD3E, CD3G, COG8, CRACD, CRTC2, DECR1, DHX30, DICER1, DNAJA3, DNAJB2, EFHD1, ERBIN, FAM241B, FECH, FHL2, FRMD4A, GRPEL1, H1-2, HADHA, HADHB, HDLBP, HOOK3, HSPA9, HSPD1, IDH3B, JAKMIP1, LGALS3BP, LIME1, LRCH3, LRRC59, LSM14B, MRE11, MSI2, MTFR1L, MYO7B, NDUFAF2, PA2G4, PJA1, POLDIP3, PPP1R13L, PTPRC, PTPRCAP, QKI, RETREG3, RIPOR2, RNASEH1, RPS12, RPS28, SDF2, SEPTIN1, SERBP1, SHMT2, SPECC1L, SSBP1, UBL4A, UPF2, USP10, XAF1, YTHDF3, ZAP70, ZFAND5, ZMYM3

Column: Table_4.xlsx-all_datapoints_Figure_6D-Gene_names
Caption: and to the flow-throughs of the last washing step (Figure 6, Supplementary Tables 3, **4**)  Click here for additional data file
Genes (1513): AAK1, AAMP, AAR2, AARS1, AASDHPPT, ABCE1, ABCF1, ABCF2, ABHD14B, ABI1, ABLIM1, ABRAXAS2, ACACA, ACADVL, ACAP1, ACAT1, ACAT2, ACLY, ACO1, ACSL4, ACTB, ACTG1, ACTL6A, ACTN1, ACTN4, ACTR10, ACTR1A, ACTR1B, ACTR2, ACTR3, ADA, ADAM10, ADD1, ADD3, ADRM1, ADSL, AFDN, AFG2A, AFG2B, AGFG1, AGFG2, AGL, AGPS, AHCY, AHSA1, AIFM1, AIMP1, AIMP2, AIP, AKAP8, AKAP8L, AKNA, ALDH16A1, ALDH9A1, ALDOA, ALKBH5, ALYREF, AMBRA1, AMPD2, ANAPC1, ANKFY1, ANKHD1, ANKRD17, ANKRD28, ANKRD40, ANKZF1, ANLN, ANP32A, ANP32B, ANP32E, ANXA11, ANXA5, ANXA6, AP1M1, AP2A1, AP2A2, AP2B1, AP2M1, AP3B1, AP3D1, AP3M1, AP3M2, AP3S1, APBB1IP, APEX1, APMAP, APPL1, APRT, ARCN1, ARFGAP1, ARFGAP2, ARFGAP3, ARFGEF1, ARFGEF2, ARHGAP15, ARHGAP30, ARHGAP45, ARHGAP9, ARHGDIB, ARHGEF1, ARHGEF18, ARHGEF2, ARHGEF6, ARHGEF7, ARID1A, ARID2, ARMC8, ASCC2, ASCC3, ATAT1, ATG13, ATIC, ATP1B3, ATP2B4, ATP5F1A, ATP5F1B, ATP6V1A, ATP6V1B2, ATXN10, ATXN2, ATXN2L, AUNIP, AURKA, B2M, BAG2, BAG3, BANF1, BCAP31, BCL9, BCR, BID, BIRC6, BOLA2, BOP1, BORCS6, BRI3BP, BUB1, BUB3, BUD23, BYSL, BZW2, C1QBP, C1orf198, C8orf33, C9orf40, C9orf78, CACYBP, CAD, CALCOCO2, CALR, CALU, CAMSAP1, CAMSAP3, CAND1, CAP1, CAPG, CAPRIN1, CAPZA1, CAPZB, CARM1, CARMIL2, CARS1, CASKIN2, CAT, CBFB, CBL, CCAR2, CCDC12, CCDC124, CCDC34, CCDC6, CCNB1, CCP110, CCT2, CCT3, CCT4, CCT5, CCT6A, CCT7, CCT8, CD2, CD247, CD2AP, CD38, CD3D, CD3E, CD3G, CD99, CDC20, CDC27, CDC37, CDC42, CDC73, CDK2, CDK5, CDK6, CDKN2AIP, CDO1, CDV3, CEP170, CEP41, CEP43, CEP44, CEP85, CEP97, CFL1, CGN, CHAF1B, CHD4, CHEK1, CHMP2A, CHORDC1, CHTF8, CHUK, CIAO1, CIAO2B, CIAPIN1, CIP2A, CIRBP, CISD3, CKAP5, CLASP1, CLASP2, CLINT1, CLIP1, CLNS1A, CLPB, CLSPN, CLTA, CLTC, CLUH, CMPK1, CMSS1, CNBP, CNN2, CNOT1, CNOT12, CNOT2, CNOT4, CNP, COG1, COG3, COG5, COG7, COG8, COPA, COPB1, COPB2, COPE, COPG1, COPG2, COPS2, COPS3, COPS8, COPZ1, CORO1A, CORO1B, CORO1C, CPNE1, CPNE3, CPSF1, CRACD, CRBN, CRIP1, CRIPT, CRTC2, CRTC3, CS, CSDE1, CSE1L, CSNK1A1, CSNK2A2, CSPP1, CSRP1, CTPS1, CTTNBP2NL, CTU1, CUL4A, CUL7, CXCR4, CYFIP1, CYFIP2, CYRIB, DARS1, DAXX, DAZAP1, DBN1, DBNL, DCAF1, DCAF10, DCAF11, DCAF7, DCAF8, DCD, DCP1A, DCP1B, DCTN2, DCTN4, DDB1, DDX1, DDX17, DDX20, DDX3X, DDX46, DDX5, DDX6, DECR1, DEK, DENR, DGKA, DHX15, DHX29, DHX30, DHX9, DIAPH1, DICER1, DKC1, DNAAF10, DNAAF5, DNAJA1, DNAJA2, DNAJA3, DNAJB1, DNAJB11, DNAJB2, DNAJB6, DNAJC10, DNAJC13, DNAJC2, DNAJC21, DNAJC3, DNAJC7, DNAJC8, DNAJC9, DNM2, DNMT1, DOCK10, DOCK2, DOCK7, DPF2, DPP3, DPYSL2, DRG1, DSG1, DSP, DTL, DTWD2, DUS3L, DUT, DVL2, DYNC1H1, DYNC1I2, DYNC1LI1, DYNC1LI2, DYNC2H1, DYNLL1, DYNLRB1, DYRK1A, ECH1, ECI2, EDC3, EDC4, EDF1, EEF1B2, EEF1D, EEF1G, EEF2, EFHD1, EFHD2, EFTUD2, EHD1, EIF2A, EIF2B2, EIF2B3, EIF2B4, EIF2B5, EIF2S1, EIF2S2, EIF3A, EIF3B, EIF3D, EIF3E, EIF3F, EIF3G, EIF3H, EIF3I, EIF3J, EIF3K, EIF3L, EIF3M, EIF4A1, EIF4B, EIF4E2, EIF4ENIF1, EIF4G1, EIF4G2, EIF4G3, EIF4H, EIF5, EIF5B, EIF6, ELAVL1, ELMO1, ELOB, ELP1, ELP3, ELP4, EMG1, EML4, ENO1, EPB41, EPB41L2, EPRS1, EPS15, EPS15L1, ERBIN, ERC1, ERP29, ESD, ESPL1, ESS2, ESYT1, ESYT2, ETFB, EVL, EWSR1, EXOC1, EXOC2, EXOC3, EXOC4, EXOC5, EXOC7, EXOC8, EZR, FAM114A2, FAM120A, FAM168A, FAM241B, FANCD2, FARSA, FARSB, FASN, FAU, FBRS, FBRSL1, FECH, FEN1, FERMT3, FHIP2A, FHL1, FHL2, FHL3, FKBP15, FKBP3, FKBP4, FKBP5, FLII, FLNA, FLNB, FLYWCH2, FMNL1, FOXK1, FRG1, FRMD4A, FUS, FYB1, G3BP1, G3BP2, G6PD, GAK, GANAB, GAPDH, GAPVD1, GART, GATAD2A, GATAD2B, GBF1, GCN1, GDAP2, GDI1, GDI2, GEMIN5, GEMIN8, GET3, GFPT1, GIGYF1, GIGYF2, GIMAP4, GIT1, GIT2, GMPS, GNAI2, GNAQ, GNAS, GNB1, GNB2, GNL1, GOLGA3, GPHN, GPI, GPN1, GPS1, GPS2, GRAP2, GRIPAP1, GRK2, GRPEL1, GRSF1, GRWD1, GSE1, GSTP1, GTF2B, GTF2F1, GTF2F2, GTF2I, GTPBP4, GTSE1, GTSF1, GYG1, GYS1, H1-10, H1-2, H1-5, H4C1, HADHA, HADHB, HAT1, HAUS5, HAUS6, HAUS8, HAX1, HCFC1, HCLS1, HDAC1, HDAC2, HDAC3, HDGF, HDGFL2, HDLBP, HECTD1, HECTD3, HELZ, HERC1, HGH1, HGS, HJURP, HK1, HK2, HLA-A, HLTF, HMG20A, HMGA1, HMGB2, HMGB3, HMGN1, HMGN2, HMGN4, HNRNPA1, HNRNPA2B1, HNRNPA3, HNRNPC, HNRNPD, HNRNPF, HNRNPH1, HNRNPH3, HNRNPK, HNRNPM, HNRNPU, HNRNPUL1, HOOK3, HPRT1, HSD17B4, HSP90AA1, HSP90AB1, HSP90B1, HSPA14, HSPA4, HSPA4L, HSPA5, HSPA8, HSPA9, HSPD1, HSPE1, HSPH1, HTATSF1, HUWE1, HYOU1, IARS1, IDH2, IDH3A, IDH3B, IFI16, IGBP1, IGF2BP1, IGF2BP3, IGF2R, IGSF8, IKBKG, IKZF1, ILF2, ILF3, ILK, IMPDH1, IMPDH2, INF2, INTS12, IPO4, IPO5, IPO8, IQGAP1, IRF2BP1, IRF2BP2, ITGA4, ITGB1, JAKMIP1, JUP, KANK2, KARS1, KATNA1, KATNB1, KCMF1, KCTD5, KDM1A, KDM3A, KDM3B, KHDRBS1, KHSRP, KIF11, KIF15, KIF2A, KIF2C, KIF5B, KIFC1, KLC2, KLC4, KNSTRN, KNTC1, KPLCE, KPNA1, KPNA2, KPNA3, KPNB1, KPRP, KRAS, KRT1, KRT2, LANCL1, LARP1, LARP4, LARP4B, LARS1, LASP1, LATS1, LCK, LCP1, LCP2, LDHA, LDHB, LEF1, LGALS3BP, LIG1, LIG3, LIMA1, LIMD1, LIMD2, LIME1, LIMS1, LIN54, LMO7, LONP2, LPP, LPXN, LRBA, LRCH3, LRRC47, LRRC59, LRRFIP1, LRRFIP2, LSM14A, LSM14B, LSM3, LSM4, LSM7, LTA4H, LTV1, LUC7L2, LUZP1, LZTS1, MAD1L1, MAEA, MAGED1, MAGED2, MAGED4, MAP1A, MAP1S, MAP2K7, MAP3K20, MAP4, MAP4K4, MAP7D1, MAPK1, MAPK3, MAPKAP1, MAPRE1, MAPRE2, MARCKSL1, MASTL, MAT2A, MATR3, MAZ, MBD3, MBNL1, MCM2, MCM3, MCM4, MCM5, MCM6, MCM7, MDH1, MDH2, MED1, METAP2, MIEF1, MIF, MITD1, MKLN1, MLLT11, MOB1A, MORF4L2, MOV10, MPLKIP, MRE11, MRM2, MRNIP, MRPS34, MRTFB, MSI2, MSN, MTA1, MTA2, MTFR1L, MTHFD1, MTHFD1L, MTHFD2, MTMR14, MTMR3, MTOR, MTREX, MYH10, MYH9, MYL6, MYL6B, MYO18A, MYO1B, MYO1G, MYO7B, NAA15, NAMPT, NAP1L1, NAP1L4, NARS1, NASP, NBR1, NCAPD2, NCAPD3, NCAPG, NCAPH, NCOA3, NCOR1, NDE1, NDUFA5, NDUFA8, NDUFAF2, NDUFAF3, NDUFS3, NEDD1, NEK9, NELFA, NELFE, NEMF, NFATC2, NFKB2, NFS1, NFYA, NIPSNAP1, NISCH, NMT1, NOB1, NOLC1, NONO, NPEPPS, NPM1, NRBP1, NSUN2, NT5C2, NT5DC2, NUCKS1, NUCLEOLIN, NUDC, NUFIP2, NUP133, NUP153, NUP188, NUP214, NUP35, NUP50, NUP62, NUP93, NUP98, OAS3, OBI1, OGFR, OPA1, OTUD4, P4HA1, P4HB, PA2G4, PAAF1, PABPC1, PABPC4, PACS1, PAFAH1B1, PAICS, PAK1, PAK2, PALM2AKAP2, PAN3, PAPSS1, PARD3, PARD6B, PARK7, PARP1, PARVG, PATL1, PBK, PCBP1, PCBP2, PCLAF, PCMT1, PCNA, PCNP, PCYT1A, PDAP1, PDCD2, PDCD5, PDCD6IP, PDHB, PDIA3, PDIA4, PDIA6, PDLIM1, PDLIM5, PDRG1, PDS5A, PDXDC1, PEBP1, PEX6, PFAS, PFDN2, PFKL, PFKP, PFN1, PGD, PGK1, PGLS, PHAX, PHF5A, PHF6, PHGDH, PIH1D1, PIK3C3, PIK3R4, PIKFYVE, PIP4K2A, PJA1, PJA2, PKM, PLCG1, PLEKHA7, PLEKHF1, PLK1, PLS1, PNO1, PNP, POLD1, POLD2, POLD3, POLDIP3, POLG, POLR1C, POLR2A, POLR2B, POLR2C, POLR3A, POLR3D, POP1, PPA1, PPFIA1, PPFIA3, PPFIBP1, PPIA, PPID, PPIF, PPIL1, PPM1G, PPME1, PPP1CA, PPP1CB, PPP1CC, PPP1R12A, PPP1R13L, PPP1R18, PPP2R1A, PPP2R1B, PPP2R5C, PPP2R5E, PPP4R2, PPP5C, PPP6C, PPP6R1, PPP6R2, PPP6R3, PRDX1, PRDX2, PRDX4, PRDX6, PRKAA1, PRKAR1A, PRKAR2A, PRKCA, PRKCB, PRKCI, PRKCSH, PRKD2, PRKDC, PRKRA, PRMT5, PROSER3, PRPF19, PRPF8, PRPS2, PRPSAP1, PRPSAP2, PRR12, PRR36, PRRC2A, PRRC2B, PRRC2C, PSAT1, PSIP1, PSMA1, PSMA2, PSMA3, PSMA4, PSMA5, PSMA6, PSMA7, PSMB1, PSMB2, PSMB3, PSMB4, PSMB5, PSMB6, PSMB7, PSMC1, PSMC2, PSMC3, PSMC4, PSMC5, PSMC6, PSMD1, PSMD10, PSMD11, PSMD12, PSMD13, PSMD14, PSMD2, PSMD3, PSMD4, PSMD5, PSMD6, PSMD7, PSMD8, PSME1, PSME3, PSME3IP1, PSME4, PSMF1, PSMG1, PSMG2, PTBP1, PTGES3, PTMA, PTOV1, PTPN2, PTPN23, PTPN6, PTPRC, PTPRCAP, PUM1, PUM2, PURB, PXN, PYCR2, PYGO2, PYM1, QKI, RAB10, RAB21, RAB3GAP2, RAB5C, RAB8B, RABAC1, RABEP1, RABL6, RAC1, RAC2, RACGAP1, RACK1, RAD50, RAE1, RALGAPB, RAN, RANBP1, RANBP10, RANBP2, RANBP9, RANGAP1, RAP1B, RARS1, RASAL3, RAVER1, RB1, RBBP4, RBBP7, RBM14, RBM22, RBM3, RBM39, RBM42, RBM8A, RBMX, RBX1, RCC2, RCHY1, RCN1, RCN2, RCOR1, RDH13, REPIN1, REPS1, RETREG2, RETREG3, RFC4, RFC5, RFLNA, RFTN1, RHOA, RHOG, RIOK1, RIOK3, RIPOR2, RMND5A, RNASEH1, RNASEH2A, RNASEH2C, RNF10, RNF113A, RNF114, RNF126, RNF138, RNF213, RNF214, RNF220, RNGTT, RNH1, ROCK1, ROCK2, RPA1, RPA3, RPAP1, RPAP2, RPAP3, RPIA, RPL10, RPL10A, RPL11, RPL12, RPL13, RPL14, RPL15, RPL18, RPL18A, RPL19, RPL21, RPL22, RPL23, RPL23A, RPL24, RPL26, RPL26L1, RPL27, RPL27A, RPL28, RPL29, RPL3, RPL30, RPL31, RPL32, RPL34, RPL35, RPL35A, RPL36, RPL37, RPL38, RPL4, RPL5, RPL6, RPL7, RPL7A, RPL8, RPL9, RPLP1, RPLP2, RPP30, RPP38, RPRD2, RPS11, RPS12, RPS13, RPS14, RPS15, RPS15A, RPS16, RPS17, RPS18, RPS19, RPS19BP1, RPS2, RPS20, RPS21, RPS23, RPS24, RPS25, RPS27, RPS27L, RPS28, RPS29, RPS3, RPS3A, RPS4X, RPS5, RPS6, RPS7, RPS8, RPS9, RPSA, RPTOR, RRM2, RRP12, RSAD1, RTCB, RTN3, RTN4, RUNX1, RUVBL1, RUVBL2, RXRB, SACK1G, SALL2, SAMD1, SAR1A, SART3, SAV1, SBF1, SCAMP3, SCRIB, SCYL1, SDF2, SDF2L1, SDF4, SDHA, SEC23A, SEC23B, SEC23IP, SEC24B, SEC24C, SEC31A, SEPTIN1, SEPTIN11, SEPTIN6, SEPTIN7, SEPTIN8, SEPTIN9, SERBP1, SET, SF1, SF3A1, SF3A2, SF3A3, SF3B1, SF3B2, SF3B3, SF3B5, SF3B6, SFPQ, SH3KBP1, SHB, SHKBP1, SHMT2, SIPA1, SIRT2, SIT1, SIVA1, SKA3, SKP1, SLAIN1, SLAIN2, SLBP, SLC3A2, SLC4A1AP, SMAP2, SMARCA4, SMARCB1, SMARCC1, SMARCC2, SMARCD1, SMARCE1, SMC2, SMC3, SMC4, SMG6, SMG7, SMTN, SMYD3, SNAP23, SNAP29, SND1, SNRNP200, SNRPA, SNRPA1, SNRPB2, SNRPD1, SNRPD2, SNRPD3, SNW1, SNX2, SOD1, SP1, SPAG9, SPECC1L, SPN, SPTAN1, SPTBN1, SPTBN4, SQSTM1, SRM, SRP14, SRP19, SRP54, SRP68, SRP72, SRP9, SRPK1, SRPK2, SRRM2, SRRT, SRSF2, SRSF3, SRSF6, SRSF7, SSB, SSBP1, SSRP1, STAU1, STIL, STIP1, STK26, STK38, STK4, STMN1, STRAP, STRN4, STXBP2, SUB1, SUGT1, SUPT16H, SUPT5H, SYMPK, SYNCRIP, SYNRG, TACC3, TAGLN2, TAL1, TALDO1, TANC2, TARDBP, TARS1, TBC1D10B, TBC1D15, TBC1D4, TBC1D5, TBK1, TBL1XR1, TCEA1, TCERG1, TCF12, TCF25, TCF3, TCF7, TCOF1, TCP1, TELO2, TFAM, TFRC, TGS1, THAP12, THEMIS, THYN1, TIPRL, TK1, TKT, TLE3, TLK2, TLN1, TMEM106B, TMEM109, TMF1, TMOD3, TMPO, TMSB4X, TNPO1, TNRC6B, TNRC6C, TOMM34, TPD52, TPI1, TPM4, TPP1, TPP2, TPR, TPT1, TPX2, TRAFD1, TRAP1, TRAPPC12, TRAPPC9, TRIM25, TRIM26, TRIM28, TRIM32, TRIM33, TRIM36, TRIR, TRMT112, TRMT2A, TSC1, TSC2, TSC22D4, TSLIG3B, TSPYL5, TSR1, TTC1, TTC4, TTF2, TTI1, TTK, TTLL12, TUBA1B, TUBA1C, TUBB, TUBB4B, TUBB8, TUBGCP2, TUBGCP3, TUBGCP6, TUFM, TXLNA, TXLNG, TXN, TXNDC17, TXNDC5, TXNL1, TYMS, TYSND1, UBA1, UBA2, UBA52, UBAP2, UBAP2L, UBE2D3, UBE2I, UBE2O, UBE2S, UBE3A, UBL4A, UBQLN1, UBQLN2, UBR1, UBR2, UBR3, UBR4, UBR5, UCHL5, UCK2, UFC1, UFD1, UGGT1, UHRF1, ULK1, UNC45A, UPF1, UPF2, UPF3B, URI1, USP10, USP11, USP14, USP15, USP39, USP5, USP7, USP9X, VAC14, VARS1, VASP, VAT1, VAV1, VBP1, VCP, VIM, VIPAS39, VPS11, VPS13C, VPS18, VPS33A, VPS33B, VPS35, VPS39, VPS4B, VRK1, VWA8, WAPL, WARS1, WASHC2C, WASHC4, WDCP, WDHD1, WDR1, WDR20, WDR47, WDR48, WDR5, WDR6, WDR62, WDR70, WDR77, WDR81, WDR87, WDR91, XAF1, XPNPEP1, XPNPEP3, XPO5, XRCC1, XRCC5, XRCC6, XRN1, XRN2, YARS1, YBX1, YBX3, YEATS4, YTHDF1, YTHDF2, YTHDF3, YWHAB, YWHAE, YWHAG, YWHAH, YWHAQ, YWHAZ, ZAP70, ZC3H15, ZC3H18, ZC3H4, ZC3HAV1, ZC3HAV1L, ZC4H2, ZFAND5, ZFP36, ZFP36L2, ZFYVE1, ZFYVE19, ZFYVE21, ZGPAT, ZMYM2, ZMYM3, ZNF217, ZNF24, ZNF428, ZNF598, ZNF609, ZNF706, ZNF787, ZNF830, ZNHIT2, ZNRD2, ZNRF1, ZW10, ZWILCH, ZYX, ZZEF1

Column: Table_4.xlsx-sign_PIF6_15-36__CTRL-Gene_names
Caption: and to the flow-throughs of the last washing step (Figure 6, Supplementary Tables 3, **4**)  Click here for additional data file
Genes (98): ABCF1, ABLIM1, ACADVL, ACAT1, AFDN, AFG2A, AIFM1, AKNA, ATP5F1A, ATP5F1B, C1QBP, CAD, CALCOCO2, CCDC124, CD2, CD247, CD38, CD3D, CD3E, CD3G, COG8, CRACD, CRTC2, CUL7, DECR1, DHX30, DICER1, DNAJA3, DNAJB2, DUS3L, ECH1, EFHD1, EIF4E2, ERBIN, FAM241B, FECH, FHL2, FRMD4A, GIGYF2, GRAP2, GRPEL1, H1-2, H1-5, HADHA, HADHB, HDLBP, HOOK3, HSPA9, HSPD1, IDH3B, JAKMIP1, LGALS3BP, LIME1, LONP2, LRCH3, LRRC59, LSM14B, MED1, MRE11, MSI2, MTFR1L, MYO7B, NDUFAF2, NFYA, NRBP1, NT5DC2, OAS3, PA2G4, PJA1, PLEKHA7, POLDIP3, PPP1R13L, PTPRC, PTPRCAP, QKI, RETREG2, RETREG3, RIPOR2, RNASEH1, RPL38, RPL5, RPS12, RPS28, RPSA, SDF2, SERBP1, SHMT2, SPECC1L, SRPK2, SSBP1, UBL4A, UPF2, USP10, XAF1, YTHDF3, ZAP70, ZFAND5, ZMYM3

Column: Table_4.xlsx-sign_PIF6_15-36__WASH-Gene_names
Caption: and to the flow-throughs of the last washing step (Figure 6, Supplementary Tables 3, **4**)  Click here for additional data file
Genes (70): ANLN, ARHGAP15, BCL9, CCDC34, CD247, CD3D, CD3E, CD3G, CDO1, CSPP1, CUL7, DYNC2H1, EIF4E2, EMG1, ERBIN, ESS2, FAU, GIGYF1, GIGYF2, GRWD1, JUP, KRT2, LIMA1, LMO7, LTV1, MIEF1, MSI2, NDUFAF3, NDUFS3, NT5C2, PAFAH1B1, PCMT1, PLEKHF1, PNO1, POLDIP3, PRKAR2A, PRKRA, PRRC2B, PSME4, PYGO2, RAP1B, RBM42, RCN2, RPL10, RPL23, RPL31, RPL35A, RPL36, RPL38, RPS13, RPS14, RPS15, RPS15A, RPS16, RPS17, RPS19, RPS20, RPS21, RPS23, RPS24, RPS3, RPS3A, RPS4X, RPS6, RPS9, SFPQ, TGS1, ZAP70, ZFP36, ZNRF1

Column: Table_4.xlsx-Overlay-Gene_names
Caption: and to the flow-throughs of the last washing step (Figure 6, Supplementary Tables 3, **4**)  Click here for additional data file
Genes (12): CD247, CD3D, CD3E, CD3G, CUL7, EIF4E2, ERBIN, GIGYF2, MSI2, POLDIP3, RPL38, ZAP70

Column: Table_3.xlsx-sign_PIF6_1-100__CTRL-Gene_names
Caption: the Jurkat eluates and to the flow-throughs of the last washing step (Figure 6, **Supplementary Tables 3**)  Click here for additional data file
Genes (111): AAMP, ABLIM1, ACADVL, ACAT1, AFDN, AFG2A, AIFM1, AP3M2, ARFGEF1, ARHGEF12, ARL6IP4, ARL6IP5, ATL3, ATP5F1A, ATP5F1B, ATP5PO, C1QBP, CAD, CALCOCO2, CCDC124, CCDC97, CD2, CD247, CD38, CD3D, CD3E, CD3G, CFAP410, COG8, CRACD, CRBN, CRTC2, DCP1A, DECR1, DHX30, DICER1, DNAJA3, DNAJB2, DNAJC13, DNMBP, EFHD1, EIF2AK2, ENDOD1, ERBIN, FAM241B, FECH, FHL2, FRMD4A, G3BP2, GRPEL1, H1-2, HADHA, HADHB, HDLBP, HOOK3, HSPA9, HSPD1, HSPE1, IARS2, IDH3B, JAKMIP1, LCK, LGALS3BP, LIME1, LRCH3, LRRC59, LSM14B, MRE11, MSI2, MTDH, MTFR1L, MYO1G, MYO7B, NDUFAF2, NDUFS2, NFS1, PA2G4, PALM2AKAP2, PDRG1, PJA1, POLDIP3, PPP1R13L, PRRC2B, PTPRC, PTPRCAP, QKI, RABGAP1, RACK1, RETREG3, RIPOR2, RNASEH1, RPS12, RPS28, SDF2, SEPTIN1, SERBP1, SHMT2, SIRT1, SPECC1L, SSBP1, TMEM106B, TRAPPC12, UBL4A, UPF2, USP10, WBP11, XAF1, YTHDF3, ZAP70, ZFAND5, ZMYM3

Column: Table_3.xlsx-sign_PIF6_1-100__WASH-Gene_names
Caption: the Jurkat eluates and to the flow-throughs of the last washing step (Figure 6, **Supplementary Tables 3**)  Click here for additional data file
Genes (62): AGO2, AKNA, ANAPC4, ANLN, BAG2, BCL9, BUD23, C1QBP, CD247, CD3D, CD3E, CD3G, CORO1C, CRIPT, CSPP1, CUL7, DCD, DKC1, DNAJB2, DTX2, DYNC2H1, EIF4E2, ERBIN, ESS2, GIGYF1, GIGYF2, HNRNPH1, INPP5K, LMO7, MYT1L, NAP1L1, NAP1L4, NDUFA5, NDUFAF3, NT5C2, PAFAH1B1, POLDIP3, PRRC2B, RCN2, RPL31, RPP30, RPS13, RPS15, RPS16, RPS19, RPS20, RPS21, RPS23, RPS24, RPS29, RPS3, RPS4X, RPS9, SDF2, SEPTIN1, SPTBN4, SRP9, TGS1, UBR1, ZAP70, ZC4H2, ZNRF1

Column: Table_3.xlsx-Overlay-Gene_names
Caption: the Jurkat eluates and to the flow-throughs of the last washing step (Figure 6, **Supplementary Tables 3**)  Click here for additional data file
Genes (12): C1QBP, CD247, CD3D, CD3E, CD3G, DNAJB2, ERBIN, POLDIP3, PRRC2B, SDF2, SEPTIN1, ZAP70
